Gene lists read by software from the paper's tables and supplementary files (Rummagene). Names were converted to human gene symbols, whatever the organism studied; row order is not kept.

Genes (84): ABHD1, ABHD17C, ABO, ADH1A, ADH1B, ATOSA, BRPF3, CELF3, CELF5, CLRN3, COMMD4, CYB561D2, CYP7B1, DCPH1, DGKD, DSC2, EIF2AK3, FAM162A, GKN1, GKN2, GNAI2, GNAT1, HLA-DOA, HOXB13, HS3ST4, HYAL1, HYAL2, HYAL3, IFRD2, IGFL2, IL1B, KCNE1, KPNA1, LMO4, LSMEM2, MAN2C1, MATN3, MORF4L1, MYO1B, NDUFA10, NEIL1, NOP53, NPRL2, NUDT7, OR13C2, OR13C5, OR13C9, OTUD7A, PAPSS2, POPDC3, PPP1R1C, PRAC1, PREB, PRR30, PTGER3, RASSF1, RETREG1, RPL39L, RUNX2, RYK, SEMA3B, SIN3A, SLC35E4, SLC38A3, SLC46A2, SLC5A1, SLMAP, SNX30, SPCS3, SPMIP9, TCF23, TCN2, TMEM115, TMEM135, TNRC6C, TTC32, TTLL6, TUSC2, UQCC2, WDR35, WDR5B, ZMYND10, ZNF267, ZNF622
Column: pone.0123499.s012.xlsx-Ca_sig-Genes_with_the_gene-based_p_values_0_05_in_both_European-American_and_African-American_children
Caption: **S3 Table**  Results of gene-based analysis from VEGAS.(XLSX)  Click here for additional data file

Genes (8): CARS1, CASR, CYP24A1, DGKD, DGKH, GATA3, GCKR, VWA8
Column: pone.0123499.s012.xlsx-Ca_loci-Gene-based_p_value_of_previouly_reported_genome-wide_significant_loci
Caption: **S3 Table**  Results of gene-based analysis from VEGAS.(XLSX)  Click here for additional data file

Genes (46): AMTN, AS3MT, BCO2, BORCS7, C2orf69, CACNA2D2, CACYBP, CAPS2, CCK, CCRL2, CFAP298, COL28A1, CYB561D2, DLK1, DPP4, FBXO34, FCGR2B, FCRL2, GLIPR1L1, HERPUD2, IL18, KIF9, LIG3, MRPS14, MUC7, OR10AG1, OR5I1, OR5W2, PDE4A, RARB, RASGEF1B, RFFL, SCN3B, SIKE1, SLC12A7, SLC67A1, TEX12, TGFB2, TGM3, TMEM115, TRAM1L1, TYW5, WBP1L, ZNF100, ZNF536, ZNF830
Column: pone.0123499.s012.xlsx-Mg_sig-Genes_with_the_gene-based_p_values_0_05_in_both_European-American_and_African-American_children
Caption: **S3 Table**  Results of gene-based analysis from VEGAS.(XLSX)  Click here for additional data file

Genes (6): ATP2B1, MECOM, MUC1, PRMT7, SHROOM3, TRPM6
Column: pone.0123499.s012.xlsx-Mg_loci-Gene-based_p_value_of_previouly_reported_genome-wide_significant_loci
Caption: **S3 Table**  Results of gene-based analysis from VEGAS.(XLSX)  Click here for additional data file

Paper: PMC4401557
